Paper: PMC6170713 (part 2 of 2)
Gene lists read by software from the paper's tables and supplementary files (Rummagene). Names were converted to human gene symbols, whatever the organism studied; row order is not kept.

Column: NIHMS1501646-supplement-Sup_Table_5.xlsx-Fig1_FigS1-Unnamed_51
Caption: Source data for Fig. 1, 2 and Supplementary Fig. 1 have been provided as **Supplementary Table 5**
Genes (1548): ABCB6 ABCC2 ABCC3 ABCC4 ABCD1 ABHD2 ABHD3 ABL2 ABLIM3 ABTB2 ACADS ACBD7 ACO2 ACOT11 ACOT2 ACP5 ACSL1 ACSL4 ACSL5 ACSM2B ACSM5 ACSS1 ACTB ACTG1 ACTN1 ADA ADAMTS1 ADAMTS12 ADAMTS16 ADAMTS3 ADAMTSL3 ADAP1 ADAP2 ADARB1 ADAT2 ADCK1 ADCY5 ADD2 ADGRA3 ADGRG1 ADGRL1 ADGRL2 ADI1 ADORA1 ADSS1 AFAP1 AFAP1L1 AFAP1L2 AFF1 AFF3 AFG3L2 AFMID AFP AFTPH AGT AHR AIFM1 AK3 AK5 AKAP7 AKR1B1 AKR1B10 AKR1B15 AKR1C1 AKR1C2 AKR1C3 AKT3 ALAD ALCAM ALDH1A1 ALDH1A3 ALDH2 ALKBH7 ALPK2 AMBP AMIGO2 AMOTL1 AMPD2 ANGPTL4 ANKRD1 ANKRD2 ANKRD33B ANTXR1 ANXA1 ANXA3 ANXA9 APBB1IP APCDD1L APH1B APLP1 APOC1 APOL1 APOL2 APOL6 AQP1 AR ARFGAP2 ARHGAP10 ARHGAP23 ARHGAP26 ARHGAP31 ARHGEF3 ARHGEF6 ARL4D ARRB1 ARSL ASAP1 ASB8 ASH1L ASPH ASPHD1 ASS1 ATE1 ATF3 ATP11C ATP1B1 ATP1B3 ATP5F1A ATP5F1B ATP5MC3 ATP6AP1 ATP6V1A ATP8A2 AVPI1 AXL AZIN1 B3GNT5 B4GALT5 BAAT BACE2 BAMBI BAP1 BASP1 BAZ2B BBS12 BBS7 BCAR3 BCHE BCL2 BCL2L11 BCL2L13 BCL3 BCL6 BCL9 BDNF BEST3 BHMT2 BIRC3 BLOC1S3 BLVRA BMAL2 BMF BMP1 BMP2 BOK BORCS7 BTBD7 BTG2 BTRC C11orf24 C11orf68 C12orf75 C19orf33 C1QL3 C1QL4 C1orf115 C1orf116 C21orf91 C2CD4C C3 C3orf52 C5 C5orf24 CA13 CA2 CABLES2 CACFD1 CACNA1H CACNA2D3 CADM4 CALCR CALD1 CAMK2D CAMK2N1 CAMKK1 CAPN2 CARD10 CASP7 CASTOR2 CAV1 CAVIN1 CAVIN2 CAVIN3 CBARP CBFA2T2 CBX8 CCDC112 CCDC149 CCDC28A CCDC74B CCDC80 CCDC85B CCDC86 CCL5 CCN1 CCN2 CCND1 CCNE1 CCNG2 CCNYL1 CD109 CD44 CD47 CD70 CD74 CD82 CD83 CDC42EP1 CDC42EP2 CDC42EP3 CDCA7 CDH16 CDH17 CDH6 CDK15 CDK18 CDK19 CDK5RAP1 CDKL1 CDKL5 CDR2L CEACAM19 CEBPB CEP250 CEP85L CERS4 CERT1 CFAP263 CFAP95 CFH CFI CHCHD10 CHDH CHMP4C CHPF CHPT1 CHST10 CHST13 CHST3 CHST7 CHSY1 CIC CILP CITED2 CKB CLCN3 CLCN4 CLCN5 CLDN1 CLDN3 CLIC4 CLMN CLN8 CLSTN1 CLSTN2 CLU CLYBL CMBL CMSS1 CMTM3 CNFN CNN2 CNTNAP1 CNTNAP3 CNTNAP3B CNTRL COA3 COA5 COASY COBLL1 COL12A1 COL27A1 COL4A3 COL4A4 COL5A1 COL6A2 COL7A1 COL9A2 COLGALT1 COPG2 COQ7 CORO1B COTL1 COX7B CP CPE CPEB2 CPQ CREBRF CREG1 CRIM1 CRIP2 CRISPLD2 CROT CRY1 CRYL1 CSF1 CSRP2 CTDSPL CTIF CTNNAL1 CTSC CTSD CTSS CTSV CUX1 CWC25 CX3CL1 CXADR CXCL8 CYB5A CYBA CYC1 CYLD CYP17A1 CYP1B1 CYP2C9 CYP4F11 CYRIA CYS1 CYTH3 DAB2 DAB2IP DAG1 DBH DDB2 DDIT4 DDX17 DDX21 DDX60 DENND3 DEPP1 DES DGAT2 DGCR6 DGKZ DHRS3 DHRS9 DIAPH3 DIP2B DIPK2A DIRAS2 DKC1 DKK3 DLC1 DLX1 DNAH5 DNAJB4 DNAJB6 DNAJC6 DNM1 DNM2 DNMBP DNPH1 DOCK2 DOK6 DOLPP1 DOP1B DPP7 DPYD DPYSL3 DPYSL5 DRAP1 DSCC1 DSP DTL DTX2 DTX3L DTX4 DUSP1 DUSP10 DUSP16 DUSP6 DUSP9 DYSF DZIP1L E2F7 ECH1 ECI1 ECM1 EEIG2 EEPD1 EFHD2 EFNA5 EFNB2 EGF EHBP1 EHBP1L1 EHD1 EIF2AK4 ELF4 ELFN1 ELFN2 ELK3 ELOVL7 EMC10 EMID1 EML4 EMP3 ENC1 ENPEP ENPP1 ENTPD1 ENTPD5 EPAS1 EPB41L4A EPC1 EPHA2 EPHA4 EPHX1 ERGIC1 ERI1 ERMAP ERRFI1 ESPN ETFB ETS1 ETS2 EVA1A EVC EXT1 EZH1 EZR F2 F2R F2RL1 F2RL2 F3 FABP5 FADS2 FADS3 FAM110A FAM114A1 FAM117B FAM151A FAM168A FAM229B FAM234B FAM86B1 FARP1 FASTKD5 FAXC FBLN5 FBRSL1 FBXL5 FBXW10 FCHO1 FECH FGB FGD4 FGF13 FGFR4 FHIP1A FHL2 FHL3 FHOD1 FJX1 FKBP14 FKBP5 FKBP7 FLG FLNA FLYWCH2 FMNL1 FMNL2 FNDC10 FNIP2 FOLR1 FOSL1 FOXC1 FPGT FRAS1 FRMD3 FRMD4A FRMD5 FRMD6 FRYL FSCN1 FSTL3 FTCD FTH1 FTL FTSJ1 FUCA1 FURIN FUT4 FXYD2 FZD6 G6PD GAA GAB1 GABRE GADD45A GADD45B GADD45G GALM GALNT10 GALNT11 GALNT6 GALNT7 GALNT9 GAMT GAS2L3 GAS6 GATD3 GBE1 GBP1 GBP2 GBP3 GCA GCLC GCNT1 GDAP1 GDPD3 GDPD5 GEM GEMIN5 GFRA1 GGA2 GGH GJB1 GK GLDC GLI3 GLIPR2 GLMP GLO1 GLP2R GLUD1 GLUD2 GM2A GNAI1 GNB4 GNG11 GNG12 GNG4 GNPDA1 GOLGA7B GOLM2 GOLPH3L GOT1 GP1BA GPC1 GPCPD1 GPD1 GPD1L GPIHBP1 GPR161 GPRC5A GPRC5B GPRIN1 GPT2 GPX3 GPX4 GRAMD1B GRB10 GRB14 GRK3 GRK5 GRN GRTP1 GSDMC GSDME GSK3B GTF3C6 GUCA1C GUCY1B1 GULP1 H2AC6 H2AZ2 H2BC5 HABP4 HACD4 HACE1 HBEGF HCN2 HDAC9 HDIP1 HEBP2 HECA HECW2 HELQ HELZ HERC6 HERPUD1 HES1 HES4 HEXIM2 HFE HGD HHAT HINT2 HIPK2 HIPK3 HIVEP1 HK1 HLA-B HMGA1 HMGA2 HMGCL HNF1B HNF4A HOMER1 HPD HPN HPS3 HPSE HRH1 HS1BP3 HS2ST1 HS6ST1 HSD11B2 HSD17B14 HSPA4L HSPBAP1 HSPG2 HTR2B HUNK HYCC1 IBA57 ID1 ID3 ID4 IDH1 IER2 IER3 IER5 IFFO2 IFI16 IFI27L2 IFI30 IFI44 IFI44L IFI6 IFIH1 IFIT1 IFIT2 IFIT3 IFT56 IFT57 IFT81 IGF1R IGFBP2 IGFBP3 IGFBP6 IGFBP7 IGSF23 IL11 IL13RA1 IL15RA IL17RB IL1A IL1R2 IL32 IL4R IL6R IL7R ILRUN IMPA2 INHBA INPP5F INSIG2 INSR IP6K3 IRAK2 IRF1 IRF5 IRS1 IRS2 IRX3 ISG15 ISM1 ITGA1 ITGA3 ITGA5 ITGB1BP1 ITGB6 ITM2B ITPK1 ITPR1 ITPRIP IVNS1ABP JADE3 JCAD JPH1 JPH2 JUN JUNB KANK2 KATNA1 KBTBD7 KCNH1 KCNIP3 KCNJ16 KCNJ2 KCNN4 KCTD6 KDM4A KDM5B KIAA0513 KIAA0930 KIAA1671 KIAA1958 KIF12 KIF18A KIF21A KIF26B KIF3C KLF10 KLF16 KLF4 KLF5 KLF6 KLF7 KLHDC2 KLHDC8B KLHL14 KLHL24 KLHL26 KLHL29 KLHL4 KLK6 KMO KMT2C KREMEN1 KRT18 KRT19 KRT8 KSR1 L1CAM LACC1 LACTB LAMA1 LANCL1 LAPTM5 LARP6 LBP LCN2 LDLRAD3 LDLRAP1 LDOC1 LEAP2 LEPROT LFNG LGALS2 LGALS3 LHFPL6 LIAT1 LIN7A LIPH LLGL2 LMCD1 LMF1 LMO4 LOXL2 LOXL4 LPCAT1 LPGAT1 LRATD1 LRIG3 LRP12 LRP2 LRP6 LRRC37B LRRN4 LYAR LYST MAB21L4 MAF MAFF MAMDC2 MAML2 MANEA MAP1B MAP1LC3C MAP1S MAP2K3 MAP2K6 MAP3K14 MAP3K20 MAP3K21 MAP4K2 MAP7 MAP7D2 MAP9 MAPKBP1 MAPT MARF1 MB21D2 MBNL1 MBOAT1 MCAM MCCC1 MCF2L MCTP1 MDGA1 ME3 MEAK7 MED18 MEGF6 MEGF9 METRNL METTL9 MFGE8 MFSD2A MGAT5B MIA2 MICAL2 MID1 MIDN MIMS2 MIOX MISO1 MLF1 MLKL MLXIP MMAA MMD MMP15 MMP7 MOB1B MOB3B MOSPD1 MOXD1 MPC1 MPC2 MPHOSPH6 MPP1 MPRIP MPZ MR1 MRC2 MROH6 MSI2 MSRA MSRB3 MT1X MT2A MTHFD1L MTHFR MTMR6 MTSS2 MTURN MTUS1 MVB12B MXD4 MXRA7 MYADM MYBL1 MYC MYH14 MYH9 MYL12A MYLIP MYLK MYO1B MYOF MYOM3 NABP1 NAGA NAGLU NALF2 NATD1 NAV2 NBEAL1 NCKAP1 NCOA2 NCOR2 NDST1 NDUFA8 NDUFAF2 NEBL NECTIN1 NECTIN2 NEDD4 NEDD9 NEFL NET1 NEU1 NEURL1B NEXN NFE2L1 NFE2L3 NFIB NFIL3 NFIX NFKB2 NFKBIE NFKBIZ NFU1 NGF NHERF1 NHSL3 NIBAN1 NIPAL2 NIPAL3 NIPSNAP1 NLE1 NLGN1 NLRC5 NMI NMT2 NNMT NOC3L NOD1 NOLC1 NOTCH1 NOTCH2 NOVA1 NOXA1 NPNT NQO1 NR1H4 NR5A2 NRCAM NRTN NRXN2 NTN4 NUAK1 NUDT16L1 NUPR1 NXPH4 OAS3 OASL OGDH OGDHL OGFRL1 OPN3 OSBPL8 OSGEPL1 OSGIN1 OSGIN2 OSMR OVGP1 OXCT1 P3H2 PADI1 PADI3 PAIP2B PALLD PALM2AKAP2 PALM3 PAM PANX2 PAPLN PAPPA PAPSS2 PARD3 PARD3B PARD6B PARP12 PARP14 PARS2 PATJ PAX8 PCBD1 PCCA PCSK5 PDE1A PDE4D PDGFB PDGFRB PDK3 PDLIM1 PDLIM7 PDSS2 PDZD8 PDZK1 PDZK1IP1 PEA15 PEAR1 PELI2 PFKFB4 PGBD1 PGBD5 PGD PGM2 PGRMC1 PHACTR4 PHETA1 PHEX PHF8 PHGDH PHLDA1 PHLDA2 PHYH PIGV PIK3AP1 PIK3R1 PIM1 PIP4K2A PIR PITX2 PJA1 PKIG PKP2 PLAAT4 PLAC8 PLAT PLAU PLAUR PLCB4 PLCXD1 PLCXD2 PLEC PLEK2 PLEKHA5 PLEKHA7 PLEKHA8 PLEKHG4 PLEKHH2 PLEKHH3 PLK2 PLK3 PLOD2 PLPP2 PLSCR1 PLXDC2 PM20D2 PMAIP1 PMEPA1 PML PMP22 PNRC1 POLR1F POMGNT2 POR PPA1 PPARGC1A PPFIA3 PPL PPM1B PPM1D PPME1 PPP1R15A PPP2R3A PPRC1 PRAG1 PRCP PRDM10 PRDM11 PREPL PRKAG2 PRKAR2B PRKCD PRKCE PRKD1 PRNP PROS1 PROSER2 PRPS1 PRR5 PRR5L PRSS23 PRTG PRXL2A PSAT1 PSD3 PSG4 PSG5 PSG6 PSMB10 PSMB9 PSPH PTDSS1 PTER PTGES PTGFRN PTGR1 PTK2 PTPN3 PTPN9 PTPRD PTPRF PTPRS PTX3 PUM3 PUS7 PVR PYGL QPRT R3HCC1 RAB11FIP1 RAB20 RAB26 RAB27B RAB32 RAB3D RAB3IL1 RAB3IP RAB40B RAB42 RAB8B RAC2 RAI14 RALA RAP2B RARG RASA3 RASD2 RASEF RASSF8 RBFOX3 RBM15 RBM47 RBMS3 RCAN1 RCAN3 RCN1 RCOR3 RERE RFTN1 RFX7 RFXAP RGS14 RGS2 RGS22 RGS5 RGS9BP RHBDF2 RHOB RHOBTB3 RHOU RIDA RIGI RIN1 RIN2 RIPOR1 RIT1 RNASET2 RND3 ROBO1 ROGDI ROR1 RPIA RPTOR RRAD RRAGC RRAS RRM2 RRP12 RRP15 RRS1 RTL8C RTN2 RTN4 RTN4R RTN4RL1 RTN4RL2 RTP4 RUFY3 RUNX1 RUNX2 RXRA RXYLT1 S100A2 S100A3 S100A4 S1PR1 SAMD11 SAMD12 SAMD4A SAMD5 SAMD9L SAP130 SAT1 SBK1 SCAPER SCARA3 SCD SCN1B SCN8A SCN9A SCPEP1 SDC4 SELENBP1 SEMA3A SEMA3C SEMA4B SEMA4F SEMA5A SEMA6A SEMA7A SERPINE1 SERPINE2 SERPINF2 SERTAD2 SERTAD3 SERTAD4 SESN2 SEZ6L2 SFMBT2 SGK2 SGMS2 SGPP1 SH2B3 SH2D3A SH2D4A SH2D5 SH3BP5L SH3RF3 SHISA2 SHISAL1 SHMT1 SHOC1 SHROOM2 SHROOM3 SHROOM4 SHTN1 SIK1 SIK3 SIMC1 SINHCAF SIPA1L1 SIX1 SLC10A3 SLC12A4 SLC12A6 SLC15A4 SLC16A2 SLC17A1 SLC17A3 SLC17A5 SLC18A2 SLC18B1 SLC19A2 SLC22A11 SLC25A10 SLC25A15 SLC25A24 SLC25A30 SLC25A37 SLC25A42 SLC25A43 SLC26A2 SLC26A6 SLC27A2 SLC29A1 SLC29A3 SLC29A4 SLC2A2 SLC2A6 SLC2A8 SLC33A2 SLC34A1 SLC35A1 SLC35C1 SLC39A11 SLC39A8 SLC3A1 SLC44A1 SLC47A1 SLC47A2 SLC4A11 SLC4A4 SLC4A7 SLC51B SLC5A10 SLC67A1 SLC68A1 SLC6A13 SLC7A11 SLC7A2 SLC7A6OS SLC7A7 SLCO2B1 SLCO4A1 SLFN11 SLITRK5 SMIM13 SMIM24 SMIM3 SMOX SMTNL2 SNAI2 SNTA1 SNX10 SNX18 SNX2 SNX29 SNX33 SOCS3 SOD2 SORBS1 SORBS2 SORBS3 SORCS2 SORL1 SPARC SPDL1 SPHK1 SPINT2 SPNS2 SPNS3 SPON2 SPRED1 SPRY2 SPRY4 SPTLC3 SPX SREBF2 SRGAP1 SRGN SRI SRPX2 SRSF8 SSBP3 SSC4D ST3GAL4 ST6GALNAC4 STAC STAG3 STARD13 STAT3 STC2 STEAP3 STING1 STK10 STK17A STK17B STOM STOML1 STPG1 STRIP2 STS STX11 STX3 STXBP1 STYK1 SUFU SUMF2 SUOX SVIP SWT1 SYDE1 SYNE2 SYNGR4 SYT13 SYTL2 TACC2 TAGLN2 TANGO2 TANGO6 TANK TAP2 TARBP1 TBC1D2 TBCEL TBL2 TCAF1 TCEA2 TCEAL9 TCF12 TEAD3 TEF TFDP2 TFEC TFPI2 TGFA TGFB2 TGFBI TGM2 THBS1 THRA THSD1 TIPARP TJP2 TKT TLNRD1 TLR3 TLR4 TM4SF1 TM4SF4 TM7SF3 TMBIM1 TMEM178B TMEM201 TMEM255B TMEM37 TMEM54 TMEM65 TMEM81 TMEM86A TMEM86B TMEM87A TMEM92 TMSB10 TMSB4X TMSB4Y TMT1A TMTC3 TNFRSF10A TNFRSF10C TNFRSF10D TNFRSF11B TNFRSF21 TNFRSF9 TNFSF10 TNFSF13 TNFSF9 TNKS TNRC18 TNRC6B TNS1 TNS3 TOB1 TOM1 TOMM70 TPD52L1 TPM1 TPM2 TPP1 TPST1 TPST2 TRAF3 TRAM1 TRAPPC9 TRIM14 TRIM16 TRIM2 TRIM22 TRIM47 TRIM6 TRIM9 TRIO TRIP10 TRIP13 TSC22D2 TSEN15 TSHZ1 TSKU TSPAN13 TSPAN14 TSPAN15 TSPAN2 TSPAN33 TSPAN5 TSPAN9 TSPYL1 TSPYL2 TTC39A TTLL6 TTLL7 TUBB2A TUFT1 TULP4 TXNDC16 UACA UAP1 UAP1L1 UBALD2 UBASH3B UBE2D1 UBE2J1 UBE2L6 UBE4B UBXN6 UCN2 UGDH UGT1A6 UGT1A9 UHRF1 ULBP2 UNC13B UNC13D UNK UPP1 URB2 USB1 USH1C USP13 VAMP5 VANGL1 VASP VAV1 VAV3 VCAM1 VCL VDR VEGFB VEGFC VSIG10L VSIR VSTM4 WASF3 WBP1L WDFY3 WDR19 WDR33 WDR35 WDR4 WDR54 WIPF1 WRN WWC3 YBX3 YOD1 ZBED3 ZBTB3 ZBTB38 ZC2HC1A ZC3H12A ZC3H12C ZC3HAV1 ZC4H2 ZDHHC4 ZFHX4 ZMAT1 ZMAT3 ZMAT4 ZMYM3 ZMYND19 ZNF114 ZNF217 ZNF22 ZNF286A ZNF318 ZNF436 ZNF467 ZNF488 ZNF566 ZNF589 ZNF618 ZNF670 ZNF697 ZNF703 ZNF770 ZNF783 ZNF8 ZNF816 ZNF85 ZNF852 ZNHIT6 ZP1 ZSWIM4 ZSWIM6 ZYG11B ZYX

Column: NIHMS1501646-supplement-Sup_Table_5.xlsx-Fig1_FigS1-FigS1D_Genes_whose_H2Aub_binding_in_WT_is_2-fold_lower_than_EV
Caption: Source data for Fig. 1, 2 and Supplementary Fig. 1 have been provided as **Supplementary Table 5**
Genes (1102): AASDHPPT ABCA6 ABCA9 ABCB11 ABCB7 ABHD13 ABHD5 ABLIM3 ABT1 ACE2 ACSS3 ACTA2 ACTR10 ADAMTS16 ADAMTS6 ADGRG6 ADH7 ADSS2 ADTRP AFG2B AFP AGPS AHCYL1 AHR AKAP11 AKIRIN1 AKR1B1 AKR1C4 AKT3 ALDH1A1 ALDH1A2 ALG10B ALG14 AMIGO2 ANAPC4 ANG ANGEL2 ANGPT1 ANGPTL3 ANKRD1 ANKRD18B ANKRD22 ANKRD28 ANKRD42 ANLN ANO10 ANXA1 ANXA13 ANXA2 AOPEP AP1S2 AP2B1 AP4B1 APBB1IP APBB2 APC APLF APOF ARHGAP12 ARHGAP18 ARHGAP42 ARHGEF33 ARHGEF38 ARID5B ARL13B ARL14 ARL14EP ARL4A ARL5B ARL6 ARL6IP5 ARMC2 ARMC8 ARPC5 ARSB AS3MT ASB17 ASNSD1 ASPA ASPH ATF3 ATG3 ATG4C ATM ATP10D ATP5MC3 ATP5PO ATP6V1A BAZ1A BBS10 BBS7 BBX BCHE BCL10 BCL6 BCLAF1 BCO2 BEST3 BET1 BEX3 BHMT2 BIRC2 BIRC3 BLOC1S6 BLZF1 BNIP1 BORA BPGM BRAF BRD10 BRIX1 BTBD1 BTBD8 BTD BTG1 C11orf52 C12orf60 C12orf75 C15orf61 C18orf54 C18orf63 C1orf116 C1orf53 C1orf74 C2orf78 C4orf51 C6orf62 C8orf44-SGK3 CAB39L CACUL1 CALCR CALCRL CAMK2D CAMSAP2 CAND1 CAP2 CAPN2 CAPS2 CAPZA2 CAPZA3 CARD6 CARNMT1 CASK CASP8 CAV1 CAVIN2 CBLL1 CBR4 CCDC18 CCDC191 CCDC198 CCDC25 CCDC50 CCDC7 CCDC71L CCDC77 CCDC90B CCL20 CCNG1 CCP110 CCT8 CD101 CD274 CD2AP CD36 CD46 CDC73 CDK1 CDK17 CDKL2 CDKL3 CDKN2C CDS2 CDV3 CENPC CEP120 CEP128 CEP170 CEP290 CEP350 CEP83 CERT1 CETN3 CFAP20DC CFAP61 CFH CFI CGRRF1 CHIA CHML CHST9 CIP2A CIRSR CISD1 CITED2 CLCN3 CLDN1 CLDN10 CLDN16 CLDN2 CLINT1 CMSS1 CNGA4 CNOT10 CNOT6L CNOT7 COA1 COL17A1 COL1A2 COL21A1 COL4A5 COL4A6 COMMD2 COPS4 COX11 COX17 CP CPB1 CPD CPEB2 CPEB4 CRB1 CREB3L2 CREM CRIPT CRNKL1 CRYAB CRYM CSDE1 CSNK2A1 CTR9 CWC15 CWF19L2 CXCL2 CXCL8 CYP2C18 CYP4V2 DAOA DBF4 DBT DCAF13 DCAF16 DCLRE1B DCLRE1C DCT DCTN4 DCUN1D5 DDX10 DDX43 DENND4A DEPDC4 DGLUCY DGUOK DHFR2 DHX35 DIS3 DIXDC1 DLG2 DMGDH DNAAF6 DNAH14 DNAJA2 DNAJB9 DNAJC10 DOCK4 DOP1A DORIP1 DPYD DRC8 DSP DTL DTWD1 DTWD2 DUSP11 DYNLT3 DYNLT5 DYRK3 DZANK1 DZIP3 ECHDC1 ECT2 EDRF1 EFHB EGF EGLN1 EHBP1 EIF3H EIPR1 ELOVL2 ELP4 EMC2 EMC7 ENAM ENPP3 EPC1 EPCAM EPGN ERH ERI1 ERRFI1 ESCO2 ETAA1 ETNK1 EVA1A EXTL2 EYA3 FAF1 FAM114A2 FAM169A FAM199X FAM227B FAM229B FAM3C FAM47E FAM91A1 FAM9C FANCB FANCM FARSB FAS FBXL12 FBXL5 FBXO11 FBXO33 FBXO48 FCAMR FCHO2 FDXACB1 FER FERMT2 FERRY3 FGF2 FGGY FH FHIP1B FHIT FILIP1L FIP1L1 FKBP14 FKBP3 FLRT3 FNBP1L FOXN2 FPGT FPGT-TNNI3K FRK FRRS1 FRS2 FRYL FSBP FTO FTSJ1 FUNDC2 FYB1 G2E3 GALNT4 GANC GAREM1 GASK1B GATB GATM GBP2 GCA GCLM GCNT3 GEN1 GFM2 GHITM GLIPR1L1 GLIPR1L2 GLRX2 GMNC GMNN GNAI1 GNAQ GNAT3 GNG11 GNPTAB GOLGA7 GOLGB1 GOLIM4 GOLPH3L GON4L GORAB GPATCH2 GPC6 GPR15 GPR82 GPRIN3 GRAMD2B GSTCD GSTO2 GTPBP8 GUCY1A1 GXYLT2 GZF1 H2AJ H2BC18 HACE1 HACL1 HADHA HADHB HCCS HDIP1 HEATR5A HEATR6 HEMK2 HERC4 HEY2 HIBCH HINT1 HIVEP1 HKDC1 HMGB2 HMGCLL1 HMGN4 HNRNPA3 HOMER1 HOOK1 HOXA4 HPF1 HUS1 IFI44 IFI44L IFIH1 IFIT1 IFIT1B IFIT2 IFNAR2 IFT56 IFT70A IFT74 IL15 IL18 IL20RB IMMP1L INSIG2 INTS4 INTS7 IPMK IQUB ISCA2 ITCH ITGA1 ITGA2 ITGB6 IWS1 JADE1 JOSD1 KANK1 KARS1 KBTBD2 KBTBD3 KBTBD8 KCNJ2 KCNK2 KCTD16 KCTD3 KDM2A KDM3A KDM4D KDM5A KIAA0825 KIF11 KIF14 KIF18A KIF20B KIF2A KIFAP3 KIFC3 KLHL13 KLHL14 KLHL4 KLHL5 KLRK1 KMO KNL1 KRCC1 KRR1 KRT10 KRT222 LAMC1 LAMC2 LCLAT1 LEPR LEPROT LIG4 LIMA1 LIN7A LIPH LIPT2 LMCD1 LNP1 LPP LPXN LRCH2 LRMDA LRRC2 LRRC28 LRRC31 LRRFIP2 LRRIQ3 LYRM7 LYRM9 MACC1 MAD2L1 MAGEB3 MAGOHB MALT1 MAOA MAP1LC3B2 MAP3K13 MAP3K4 MAP3K7CL MATCAP2 MBIP MCM8 ME3 MED15 MED23 MED4 MED6 MEIG1 MELK METAP1 METTL14 METTL15 METTL3 MFAP3 MIA3 MICU2 MIGA1 MINPP1 MMAA MMADHC MMD MMP7 MMS22L MNS1 MOCS2 MOSPD2 MPDZ MPZ MR1 MRO MRPL42 MRPL44 MRPL50 MRPS10 MRPS28 MRPS30 MRPS31 MRPS33 MRTFA MTERF1 MTHFD2L MTMR2 MTMR6 MTMR9 MTNR1A MTPN MTUS1 MTX3 MYBL1 MYDGF MYO9A MYOM1 MYPN MZT1 NAA25 NAA50 NASP NCAPG NCEH1 NCOA7 NDC1 NDFIP2 NDUFA12 NDUFS4 NEIL3 NEK1 NEK7 NEMF NET1 NFE2L2 NFRKB NHLRC1 NLK NME7 NMI NOTCH2 NOVA1 NPAT NPC2 NR1H4 NR1I2 NR3C1 NR4A2 NRBF2 NSRP1 NSUN3 NSUN6 NT5C2 NTN4 NTPCR NUDT12 NUMB NUP205 NUP43 NUP50 NUP58 NUP62CL NVL OGT OLR1 OMA1 OOEP OPA1 OPN3 OR10V1 OR2K2 OR2T11 OSBP OSBPL9 OSMR OSTC P3H2 PACRGL PAG1 PAICS PALLD PARVA PCED1B PCMT1 PCMTD1 PCNA PCNX2 PCNX4 PCTP PDE1A PDGFC PDK4 PDLIM5 PDSS1 PDSS2 PELI1 PELI2 PELO PEX11A PEX12 PFKFB2 PGBD2 PGBD4 PGGT1B PGS1 PHF6 PHF8 PHKA2 PHLDB2 PIAS1 PIBF1 PICALM PIGF PIGH PIGK PIK3C3 PIK3CA PIK3R1 PIK3R4 PJA2 PKHD1 PKIB PLAA PLAAT4 PLCB4 PLCL2 PLCZ1 PLD1 PLEKHA5 PLEKHA8 PLEKHF2 PLGRKT PLK4 PLPP1 PLS3 PMPCB PNPLA8 PNRC1 POC1B POC1B-GALNT4 POGLUT1 POGLUT3 POLD3 POLH POLR1F POLR3F PON2 POT1 PPA2 PPARGC1A PPAT PPIL4 PPM1G PPP1CB PPP1R15B PPP1R3B PPP1R9A PRDX1 PREX2 PRG4 PRIM2 PRKAA2 PRKAB2 PRKACB PRKD3 PRR11 PRRG1 PRTG PSD3 PSMD6 PTAR1 PTGFR PTP4A1 PTPN22 PTPRK PTTG1 PUDP PYGB RAB11FIP2 RAB29 RAB32 RAB3IP RAB5A RAB9A RABEP1 RAD1 RAD23B RAD51AP1 RAD51AP2 RALGAPA1 RALGPS2 RAP2A RASAL2 RBBP5 RBL2 RBM20 RBM47 RBMS1 RBMS2 RERE REXO2 RFC3 RFESD RGL1 RGS1 RGS13 RHEX RIC8B RICTOR RIGI RIMOC1 RIN2 RIOK2 RIOK3 RIPPLY1 RMDN2 RMP64 RNASE4 RNF13 RNF141 RNF19B RNF20 RNF38 RNPC3 RPE RPF1 RPGRIP1L RPL26L1 RPRD1A RPS6KC1 RRP12 RSBN1 RTKN2 RTN3 RUFY3 RUNX2 RWDD1 RWDD3 SAMD13 SAMD7 SAMD9 SAP30 SAR1B SASS6 SCAND3 SCARB2 SCFD2 SCGB2B2 SCLT1 SCN9A SCRN3 SCYL2 SDCCAG8 SDE2 SDHC SEC23IP SEC24A SEC62 SECISBP2L SEMA3A SEMA3C SENP7 SERBP1 SERINC1 SERINC3 SERTAD2 SETDB1 SETDB2 SGIP1 SGO2 SGTA SH3TC2 SHLD3 SHROOM3 SIPA1L1 SKA1 SKA2 SKAP2 SKIDA1 SLC16A12 SLC17A2 SLC17A3 SLC19A2 SLC20A2 SLC25A32 SLC25A37 SLC25A40 SLC25A46 SLC2A12 SLC2A2 SLC30A7 SLC35A5 SLC35D1 SLC38A4 SLC38A6 SLC39A9 SLC43A3 SLC4A4 SLC7A11 SLC9B1 SLC9B2 SLF1 SLF2 SLK SLU7 SMC2 SMC6 SMIM10 SMIM8 SMNDC1 SMU1 SNIP1 SNRPA1 SNRPB2 SNRPD1 SOCS5 SP110 SP140 SPAG9 SPARC SPARCL1 SPATA17 SPCS3 SPG11 SPMIP3 SPP1 SPRED1 SPRY1 SPTLC3 SPX SQOR SRBD1 SRI SRPX2 SRSF10 SSH2 SSMEM1 SSR3 SSX5 STAMBPL1 STARD3NL STARD4 STARD6 STAT2 STK17A STK38L STK4 STPG1 STRIP1 STX3 STX7 STXBP4 STYX SUCLG1 SUCLG2 SUCNR1 SUCO SULT1C4 SULT1E1 SUN3 SWT1 SYAP1 SYT11 TAAR2 TAF13 TAF1A TAF4B TANK TAOK3 TAS2R13 TASL TASOR2 TAX1BP1 TBC1D22B TBC1D23 TBC1D32 TBC1D4 TBCK TCEANC TDRD1 TENT5A TERF1 TEX47 TFB1M TFEC TFG TFPI TGFA TGFB2 TGFBR2 THAP10 THAP5 THAP9 THOC2 TICAM2 TINAG TJP1 TLR1 TLR6 TM4SF18 TM4SF4 TM7SF3 TM9SF2 TMC1 TMED5 TMED7 TMED7-TICAM2 TMED9 TMEM126B TMEM135 TMEM140 TMEM156 TMEM196 TMEM207 TMEM217 TMEM252 TMEM52B TMEM62 TMEM67 TMEM87A TMIGD1 TMOD3 TMPRSS11B TMTC3 TMX1 TMX4 TNFSF18 TNNI3K TOMM70 TOP2A TOPAZ1 TOR1AIP1 TPD52L1 TPP2 TRAFD1 TRAPPC13 TRDMT1 TRDN TRIM23 TRIM38 TRIM55 TRIP4 TRMT13 TRMT1L TRMT5 TRMT6 TSEN15 TSPAN12 TSPAN7 TTC21B TTC23 TTF2 TTK TUBE1 TXNL1 TYW2 UACA UBA6 UBE2B UBE2K UBE3D UBL5 UBN2 UBQLN2 UFL1 UGT2A1 UGT2A3 UGT2B10 UGT2B17 UGT2B28 UMPS USP14 USP24 USP25 USP38 USP53 UTP23 UTS2B VAMP4 VCAM1 VGLL4 VIM VNN2 VPS13C VPS26A VPS37A VPS41 VPS54 VTA1 WARS2 WASHC3 WBP11 WDFY2 WDR48 WDR7 WDR72 WDR93 WDSUB1 WHAMM XAGE3 XAGE5 XKR3 XPC XRCC2 YIPF5 YKT6 YTHDC1 YTHDF3 ZBED11 ZBTB38 ZBTB41 ZBTB44 ZC3H13 ZC3HAV1 ZDHHC7 ZFAT ZFP91 ZFY ZFYVE16 ZFYVE9 ZKSCAN5 ZKSCAN8 ZMYM6 ZNF184 ZNF189 ZNF219 ZNF26 ZNF260 ZNF268 ZNF277 ZNF280A ZNF281 ZNF304 ZNF326 ZNF33B ZNF367 ZNF385D ZNF394 ZNF436 ZNF45 ZNF484 ZNF546 ZNF548 ZNF555 ZNF585A ZNF592 ZNF654 ZNF684 ZNF770 ZNF780A ZNF81 ZPLD1
